Paper: PMC4506384
Source: Rummagene, which extracts columns of genes from supplementary tables. Genes are given as human symbols even where the study used another organism, and not in the table's order.

Column: bjc2015195a.nxml--Unnamed_1
Caption: contained putative binding sites for miR-144-5p in their 3′-UTR according to the microRNA.org database (**Table 1**)  Upregulated genes involved in ‘cell cycle'Gene symbolCDC20CCNE2CCNB2PKMYT1CCNB1CDC25ACCNA2CCNE1E2F1E2F2MCM4ORC1SFNMCM7MCM6
Genes (15): CDC20, CCNE2, ORC1, CCNE1, CCNB2, MCM6, PKMYT1, E2F2, MCM7, CCNA2, SFN, CCNB1, MCM4, CDC25A, E2F1

Column: bjc2015195x7.xls-Supplementary_Table_3-Unnamed_1
Caption: Click here for additional data file
Genes (22): SFN, CCNB1, RNASEH2A, MCM7, MCM4, TP53I3, E2F1, LIG1, MCM6, PAOX, CCNE2, E2F2, CXCL8, CCNE1, POLE2, STEAP3, RNASEH2B, APAF1, CCNB2, PAX8, RAD51, APC2
